Gene lists read by software from the paper's tables and supplementary files (Rummagene). Names were converted to human gene symbols, whatever the organism studied; row order is not kept.

Genes (443): CASTOR1, GRXCR1, PIK3IP1, NREP, RHOC, ZSCAN1, NOTCH2, FOCAD, PHF11, DOK4, DOK5, HRG, NT5C2, HEPH, LIFR, RHO, LAMB3, ELOVL7, POLR3H, ITPRIP, CP, H2AC14, ST3GAL6, KLF14, ODR4, SCGB1D1, PLD2, GLS, WASF2, SLC8A3, SCGB1D2, TM6SF1, SLC7A2, TXNIP, DHRS3, RHCE, TLCD1, PRDM2, CCDC42, OR10C1, FUNDC2, TP53BP2, S1PR1, PARD3, LRRC32, TRIM34, ACP4, TTC9B, SPRY4, RFX2, PML, HLA-A, C11orf65, LRRC75A, PLEKHO2, TGM2, KIF3A, OFD1, RASGRP1, SH3TC1, SLC36A1, ALDH7A1, STARD4, PKN1, NTSR2, CYP11A1, MYLK, PTCH2, HSDL2, PLPP3, SDC4, TTC16, TP53I13, SPON1, RS1, NTRK2, OPN3, TDRD9, SCAI, GFPT1, TRMT9B, SLC14A1, KCNK1, CFAP119, PHKA1, CALCOCO2, TMT1A, MT1H, IFITM3, CDK14, PHACTR3, PRDM9, FAM199X, PRODH, PLPP7, CCDC157, FAM89A, PDPR, PABPC1L2A, ARHGAP19, HTR2A, DECR1, SEZ6L, CPT2, CRYL1, MEGF11, LBH, BCL11A, PLIN2, RIDA, SOX9, WSB2, OCA2, NECAP2, TRIP12, ZFP64, SLC52A3, CYP4F12, AQP4, MARK1, RGS2, CLRN3, SLC25A15, CPNE9, RDH12, RASGRF1, SEC14L2, TRAF3IP2, C11orf87, TBC1D7, ETV5, HSH2D, LIN28B, SAMD10, TIGAR, ACAA2, FNDC1, SCGB1D4, MATN3, HPSE2, MTFMT, C12orf42, CDCA7, TMT1B, GPC5, TULP3, UBE2T, PCBD2, SLC2A4RG, BAG3, FUT3, ENTREP1, ARMC9, LRP10, HS3ST1, ACTR3B, SLC16A9, IMPA2, NHLRC4, CAPS, RPP40, MDK, STON2, YBX3, DHRS7C, TRIP6, CDC42EP4, TSPAN1, EGFR, CYB5R3, USP3, GABRG1, HEPACAM, FAP, EML3, TDP1, KCNN3, MAGI1, FERMT2, ITPKB, PGM2L1, F11R, CNKSR2, CNTN6, MAPRE1, PXDC1, SLC25A18, ARPP21, FKBP5, PAQR9, LRRN3, RPS6KA4, ATP8A2, NPL, CMSS1, TCN2, GFAP, FCRL2, GPR61, POU6F2, KALRN, GREM2, ERBB4, GCDH, ATP6V1D, CHKA, RHOBTB3, JPT1, AGT, CCNB1, APPL2, GPR4, SERPINA3, DPP10, IFITM2, PRDM10, DTNA, PLIN5, SLC25A20, LATS2, ADAMTSL1, MPZL3, SUCLA2, PRDM16, ST8SIA4, PLPP5, PITPNC1, CLTB, LGI4, CASP6, TSPAN10, ERGIC1, C10orf88, ATP1B2, HERC5, AK3, ALDH9A1, SMAD9, CAPG, THRB, MT1A, NFATC1, IL33R, DPF3, H2AC15, SANBR, ALDH1L1, SRPX, TCOF1, IL18R1, PDK4, EMX1, KRT39, EGFLAM, ADHFE1, CHRNA1, SLC8B1, SLC44A2, HSPBP1, ITPRID1, PAX6, HS1BP3, FXYD1, RAPGEF3, TRPV1, TUBA1C, CHST3, CLDN5, RAB6D, DYNC1LI1, TGIF2LY, ANKRD13B, KCNIP3, PLIN4, FMNL3, GPR85, TGM3, DPYS, S100A2, GALNT15, CFAP74, C8orf34, MSN, PECAM1, OR5K3, STAU2, CCKBR, COL19A1, TEX14, PDYN, RASSF4, CTBS, IZUMO4, CALML4, CASK, LMNA, BDNF, ROBO3, PXN, NRP1, SMOC1, EPHA3, TNFRSF6B, SEC16B, CASQ1, MBOAT7, EGR2, TST, COQ3, CNR2, HIF3A, IL11RA, MYL3, RELL1, IL4R, PDLIM5, GLCCI1, CHDH, SRARP, GPA33, MLC1, ETNPPL, SOCS3, UBE2E2, ZMAT4, ACAT2, GNA12, PHF19, DEPP1, H2AJ, RIMS1, OSCP1, FTHL17, ATOH8, NGEF, NPHP3, ECE1, PCBP3, MAP2K4, NEUROD6, ERICH5, SSPN, VSX1, TRIB2, MYBPC1, CSRP1, PAK5, SHISA6, RHOB, TEAD1, MVP, GLUL, VPS35, ENAH, SYT4, CNTN4, LMOD3, CFAP52, SLC1A2, ALOX15B, SDAD1, NOL3, ADAM19, PTTG1IP, PON2, PAMR1, SZT2, ARID5A, GPR143, ITGB4, IRAG1, RFTN1, RAB3D, CRABP2, BCL2L11, TTC39A, RAB34, TFCP2L1, HMGB2, GJB6, VSIR, KIF6, TAF4B, S100A16, RAB31, HEPN1, GSTM2, TMEM94, KDM8, GRAMD2B, LY9, RHBDF1, RALYL, SERPINB6, PBXIP1, GPRC5C, GPR22, TPD52L1, AASS, ERCC6L2, MRO, MYO5B, CREB3L4, KIF19, ACADS, CAPN2, AGMAT, CACYBP, ZNF677, IPCEF1, APOO, ACSBG1, RANBP3L, RO60, TNFSF13, FBXO16, STX19, ANGPTL4, SPATA13, C10orf105, RARB, KCTD3, MT1X, SNX25, ALOX15, HADHA, KIAA0040, SUCLG2, AGTRAP, C22orf31, ERBB2, GINM1, MAGIX, MR1, ACAD11, SBK1, ATP1A2, GEM, GRIN2C, C1orf54, PLIN1, GPR146, CKMT1A
Column: sj-docx-1-bbi-10.1177_11779322231155068.docx-0-Supplementary_Table_S1_Significant_up_regulated_and_down-regulated_genes_of_DEGs_in_brain_tissues_from_cirrhosis-induced_HE_patients_1
Caption: sj-docx-1-bbi-10.1177_11779322231155068 – Supplemental material for New Insight Into Mechanisms of Hepatic Encephalopathy: An Integrative Analysis Approach to Identify Molecular Markers and Therapeutic Targets  Click here for additional data file

Paper: PMC9940182
